Gene lists read by software from the paper's tables and supplementary files (Rummagene). Names were converted to human gene symbols, whatever the organism studied; row order is not kept.

Genes (23): ADAM28, AKNA, ARHGAP25, BACH2, BLK, CCL21, CD180, CD19, CD27, CD38, CD79B, CLEC17A, CLEC9A, CR2, FCRL2, GNG7, HLA-DOB, MICAL3, MS4A1, PNOC, SPIB, TCL1A, TNFRSF17
Column: Table2.XLSX-marker_genes-Table_S2_The_marker_genes_of_immune_signatures_and_pathway_genes
Caption: Click here for additional data file

Genes (25): AIM2, BIRC3, BRIP1, CCL20, CCL4, CCL5, CCNB1, CCR7, DUSP2, ESCO2, ETS1, EXO1, EXOC6, IARS1, ITK, KIF11, KNTC1, NUF2, PRC1, PSAT1, RGS1, RTKN2, SAMSN1, SELL, TRAT1
Column: Table2.XLSX-marker_genes-Unnamed_1
Caption: Click here for additional data file

Genes (26): ADRM1, AHSA1, C1GALT1C1, CCT6B, CD37, CD3D, CD3E, CD3G, CD69, CD8A, CETN3, CSE1L, GEMIN6, GNLY, GPT2, GZMA, GZMH, GZMK, IL2RB, LCK, MPZL1, NKG7, PIK3IP1, PTRH2, TIMM13, ZAP70
Column: Table2.XLSX-marker_genes-Unnamed_2
Caption: Click here for additional data file

Genes (35): ABCD1, ACTR3, ATP5F1B, ATP5MG, ATP6V1A, BCL2L1, C1QB, C1QC, CAPG, CCL3L3, CCNA1, CD207, CD302, CEACAM8, CLEC4C, HLA-DQA2, NOS2, RAB1A, RHOA, SIGLEC5, SLA, SLAMF9, SLC25A37, SNURF, SPCS3, SRA1, TNFAIP2, TNFRSF6B, TNFSF14, TREM1, TREML1, TREML4, UBD, VNN2, XPO6
Column: Table2.XLSX-marker_genes-Unnamed_3
Caption: Click here for additional data file

Genes (37): ABAT, BCL11B, C5orf15, CDH3, CDHR1, CLIC2, COX7A2L, CREB3L4, CSF1, CSNK2A2, CSTA, CSTB, CTPS1, CTSD, CYP27B1, DCAF12, DYNLL1, EIF3M, ELMOD3, ENTPD5, FST, GATA2, GMPR, GPR137B, HDC, HDGFL2, HEY1, HOXA1, HS2ST1, HS3ST1, KRT86, METTL21A, MLST8, MYL6B, NAA16, SMCO4, TOGARAM2
Column: Table2.XLSX-marker_genes-Unnamed_4
Caption: Click here for additional data file

Genes (16): AKR7A3, CYP27A1, DDX55, DYRK2, GPRC5C, GRIN1, HLA-E, IL21R, KIR2DS1, KIR2DS2, KIR2DS5, NOTCH3, PORCN, PSMC4, RPL37A, UPP1
Column: Table2.XLSX-marker_genes-Unnamed_5
Caption: Click here for additional data file

Genes (27): ABHD3, AHNAK, AQP3, BMI1, BZW2, CD63, COL4A1, CYLD, ELMO2, FYN, GLIPR1, GSS, IFITM2, ITGB1, ITGB2, KLF5, LSP1, NDUFB9, PGGHG, PKM, SFXN3, SIRPG, SMAD4, STX4, TRADD, VIM, XRCC6
Column: Table2.XLSX-marker_genes-Unnamed_6
Caption: Click here for additional data file

Genes (21): ACTN4, ADAM12, ADCY9, F13A1, FCER1G, FCGR3B, FGF7, FKBP4, GLUD1, GM2A, GUSB, IL1RN, NOL11, NTRK1, RARA, RNF128, SIGLEC1, TNFRSF11A, TOX4, UBA52, ULBP1
Column: Table2.XLSX-marker_genes-Unnamed_7
Caption: Click here for additional data file

Genes (27): ATM, CASP3, CASQ1, CAVIN2, CD300E, DARS1, DOCK9, EXOSC9, EZH2, GDE1, IL34, NCOA4, NEFL, PDGFRL, PTGS1, REPS1, SCG2, SIGLEC14, SIGLEC6, TAL1, TFEC, TIPIN, TPK1, UQCRB, USP9Y, WIPF1, ZCRB1
Column: Table2.XLSX-marker_genes-Unnamed_8
Caption: Click here for additional data file

Genes (25): ACAP1, APOL3, ARHGAP10, ATP10D, C3AR1, CCR5, CD160, CD55, CFLAR, CMKLR1, DAPP1, FCRL6, FLT3LG, GZMM, HAPLN3, HLA-DMB, HLA-DPA1, HLA-DPB1, IFI16, LIME1, LTK, NFKBIA, SETD7, SIK1, TRIB2
Column: Table2.XLSX-marker_genes-Unnamed_9
Caption: Click here for additional data file

Genes (16): ADGRE3, DACH1, DAPK2, DEPDC5, FOSB, GIPR, GPR183, GPR65, IL5RA, IRAG2, NR4A3, P2RY14, PDE6C, PKD2L2, RRP12, ST3GAL6
Column: Table2.XLSX-marker_genes-Unnamed_10
Caption: Click here for additional data file

Genes (30): ACP5, AQP9, BTN3A2, C1orf54, CARD8, CCL13, CCL18, CD209, CD33, CD36, CDK5, DBNL, FABP1, FABP5, FADD, IL10RB, KLHL7, KLRF1, KRT80, LAMC1, LCORL, LGALS1, LMNB1, MAPK7, MFAP3L, MINPP1, MPL, RPS24, RPS7, RPS9
Column: Table2.XLSX-marker_genes-Unnamed_11
Caption: Click here for additional data file

Genes (18): CD22, CYBB, FCRL1, FCRL3, FCRL5, FCRLA, HDAC9, HLA-DQA1, HVCN1, NCF1, NIBAN3, P2RY10, RUBCN, SP100, STAP1, TAGAP, TXNIP, ZCCHC2
Column: Table2.XLSX-marker_genes-Unnamed_12
Caption: Click here for additional data file

Genes (23): ACADM, AHCYL1, ALDH1A2, ALDH3A2, ALDH9A1, ALOX15, AMPD2, AMT, ARL1, ATIC, ATP5F1A, C1orf162, CAPZA1, CLTB, CSF3R, INPP5F, LILRA5, PLAU, RAB38, RDX, RRAGD, SLC18A2, TACSTD2
Column: Table2.XLSX-marker_genes-Unnamed_13
Caption: Click here for additional data file

Genes (33): AIF1, BASP1, C5AR2, CCL1, CCL14, CCL23, CCL26, CD300LB, CD4, CNR1, CNR2, CRYBB1, EIF1, EIF4A1, FES, FPR1, FPR2, FRAT2, FRMD4A, FZD2, GASK1B, GPR27, HK3, HNMT, HRH1, IGSF6, MS4A2, NME8, NPL, RNASE2, SLC15A3, VNN1, WNT5B
Column: Table2.XLSX-marker_genes-Unnamed_14
Caption: Click here for additional data file

Genes (17): ADAMTS3, ARHGAP15, CMA1, CPA3, CPM, CTSG, EGR3, FCN1, FTL, HSPA6, ITGA9, PILRA, PTGS2, RNASE3, S100A4, SIGLEC8, SLC6A4
Column: Table2.XLSX-marker_genes-Unnamed_15
Caption: Click here for additional data file

Genes (20): CCR2, CD14, CD2, CD86, CXCR4, FCGR2A, FCGR2B, FCGR3A, FERMT3, GPSM3, IL18BP, IL4R, ITGAL, ITGAM, PARVG, PSAP, PTGER2, PTGES2, S100A8, S100A9
Column: Table2.XLSX-marker_genes-Unnamed_16
Caption: Click here for additional data file

Genes (14): AICDA, CCNA2, CDKN3, CLCN5, ENPP1, FCER1A, FCRL4, MYC, RUNX2, SORL1, SOX5, STAT5A, STAT5B, TLR9
Column: Table2.XLSX-marker_genes-Unnamed_17
Caption: Click here for additional data file

Genes (20): ACTG1, ANXA5, ASGR1, ASGR2, ATP6V1B2, CD1D, CFL1, CFP, CTBS, DAZAP2, HIVEP2, IKZF1, MARCKSL1, MBP, MMP15, PNPLA6, PQBP1, TEX264, TMBIM6, UPK3A
Column: Table2.XLSX-marker_genes-Unnamed_18
Caption: Click here for additional data file

Genes (33): AKT3, AXL, BCL2, BST2, CDC5L, CDH2, CRTAM, CSF2RA, CTSZ, CXCL1, CYRIA, CYTH1, DAXX, DGKH, DLL4, DPYD, ERBB3, F11R, FASLG, FCGR1A, FGF18, FN1, FSTL1, FUCA1, FUT5, FZR1, GBP3, GLS2, GRB2, IGFBP5, KANK2, LDB3, LST1
Column: Table2.XLSX-marker_genes-Unnamed_19
Caption: Click here for additional data file

Genes (44): ADGRE1, BTN2A2, CCDC88A, CD101, CD109, CLEC1A, CNPY3, CNPY4, CREB1, CRTC2, CRTC3, CSF2, FOSL1, FUT4, HSPA4, HSPB6, ICAM2, IL32, ISM2, ITIH2, KDM4C, KIR2DL1, KIR2DL3, KIR2DS4, KIR3DL1, KIR3DL2, KIRREL3, KLRC1, KLRG1, LAMP2, LILRB5, MICB, NCR1, NFATC2IP, PDPN, SDCBP, SLC7A7, SPP1, THBD, TREM2, TSLP, UBASH3A, VCAM1, YBX2
Column: Table2.XLSX-marker_genes-Unnamed_20
Caption: Click here for additional data file

Genes (17): APOBEC3A, BTNL8, CASP5, CDA, CHST15, CREB5, CXCR1, CXCR2, FFAR2, HAL, INKA2, MAK, MGAM, MMP25, S100A12, STEAP4, TNFRSF10C
Column: Table2.XLSX-marker_genes-Unnamed_21
Caption: Click here for additional data file

Genes (32): ABTB1, CBX6, CD300LF, DAB2, DDX17, EMP3, ENG, FCAR, GABARAP, GPX1, HIGD1A, IDH3A, IGF1, IL3RA, ITGA2B, KLHL21, KRT23, MAGED1, MSRB1, NUCB2, OFD1, OGT, PDIA4, PHRF1, PROK2, RALB, RETNLB, RNF141, SEC14L1, SERTAD2, SIRPA, TMED2
Column: Table2.XLSX-marker_genes-Unnamed_22
Caption: Click here for additional data file

Genes (20): CCL3L1, CD72, CLEC5A, FOXP3, ITGA4, L1CAM, LIPA, LRP1, LRRC42, MARCO, MMP12, MNDA, MRC1, MS4A6A, PELO, PLEK, PRSS23, PTGIR, ST8SIA4, STAB1
Column: Table2.XLSX-marker_genes-Unnamed_23
Caption: Click here for additional data file

Genes (36): ADA2, B3GAT1, BCL6, CD200, CD83, CD84, CDK5R1, CEBPA, CHST12, CLEC10A, CLEC4A, CLIC3, CSF1R, CTSS, DPP4, FGF2, GPR18, IVNS1ABP, KIR2DL2, LGMN, LRRC32, MC5R, MICA, NCAM1, NCR2, NRP1, PDCD1, PDCD1LG2, PDCD6, PRDX1, RAE1, RAET1E, SIGLEC7, SIGLEC9, SYNM, TYRO3
Column: Table2.XLSX-marker_genes-Unnamed_24
Caption: Click here for additional data file

Genes (76): ADAM8, AHCYL2, ALCAM, B3GALNT1, BBS12, BST1, CALD1, CD151, CD47, CD48, CD52, CD53, CD59, CD6, CD68, CD7, CD70, CD96, CFHR3, CHRM3, CLEC7A, COL23A1, COL4A4, COL5A3, DAB1, DLEU7, DOC2B, DUSP14, EMP1, ENC1, F12, FBXO30, FCGR2C, FURIN, GAB3, GATM, GFPT2, GPR25, GREM2, HAVCR1, HSD11B1, HTR2B, HUNK, ICAM3, IGF2, IL12A, IRF1, ITGB4, LTC4S, MAN1B1, MDH1, METRNL, MMD, MOCOS, P2RX5, RCSD1, RETREG1, RGS16, RYR1, SAV1, SELE, SELP, SH3KBP1, SIGLEC10, SIT1, SKAP1, SLC35B3, STAC, TBX21, THUMPD2, TIGIT, TLR8, TNFRSF1A, TRAF1, TRAF3IP2, ZEB2
Column: Table2.XLSX-marker_genes-Unnamed_25
Caption: Click here for additional data file

Genes (27): ABCA1, ABCB1, ADAMTS12, ANK1, ANKRD22, B3GALT2, C2CD4A, C2CD4B, CA2, CAMTA1, CCR9, CD40, CEACAM3, DRC2, IFT80, IL17A, IL17C, IL17F, IL17RA, IL17RC, IL17RE, IL23A, ILDR1, LONRF3, PTGDR2, SH2D6, TNIP2
Column: Table2.XLSX-marker_genes-Unnamed_26
Caption: Click here for additional data file

Genes (29): ASB2, BIRC5, CDC25C, CDC7, CENPF, CSRP2, CXCR6, DAPK1, DHFR, DLC1, DNAJC12, DUSP6, EVI5, GATA3, GNAI1, GSTA4, HELLS, IL26, LAIR2, LAMP3, NRP2, OSBPL1A, PDE4B, PHLDA1, PLA2G4A, RAB27B, RBMS3, RNF125, TMPRSS3
Column: Table2.XLSX-marker_genes-Unnamed_27
Caption: Click here for additional data file

Genes (89): AKT1, AKT2, AKT3, ALK, BATF, BATF2, BATF3, CD247, CD274, CD28, CD3D, CD3E, CD3G, CD4, CHUK, CSNK2A1, CSNK2A2, CSNK2A3, CSNK2B, EGF, EGFR, EML4, FOS, HIF1A, HRAS, IFNG, IFNGR1, IFNGR2, IKBKB, IKBKG, JAK1, JAK2, JUN, KRAS, LAT, LCK, MAP2K1, MAP2K2, MAP2K3, MAP2K6, MAP3K3, MAPK1, MAPK11, MAPK12, MAPK13, MAPK14, MAPK3, MTOR, MYD88, NFATC1, NFATC2, NFATC3, NFKB1, NFKBIA, NFKBIB, NFKBIE, NRAS, PDCD1, PIK3CA, PIK3CB, PIK3CD, PIK3R1, PIK3R2, PIK3R3, PLCG1, PPP3CA, PPP3CB, PPP3CC, PPP3R1, PPP3R2, PRKCQ, PTEN, PTPN11, PTPN6, RAF1, RASGRP1, RELA, RPS6KB1, RPS6KB2, STAT1, STAT3, TICAM1, TICAM2, TIRAP, TLR2, TLR4, TLR9, TRAF6, ZAP70
Column: Table2.XLSX-marker_genes-Unnamed_28
Caption: Click here for additional data file

Genes (78): B2M, CALR, CANX, CD4, CD74, CD8A, CD8B, CD8B2, CIITA, CREB1, CTSB, CTSL, CTSS, HLA-A, HLA-B, HLA-C, HLA-DMA, HLA-DMB, HLA-DOA, HLA-DOB, HLA-DPA1, HLA-DPB1, HLA-DQA1, HLA-DQA2, HLA-DQB1, HLA-DRA, HLA-DRB1, HLA-DRB3, HLA-DRB4, HLA-DRB5, HLA-E, HLA-F, HLA-G, HSP90AA1, HSP90AB1, HSPA1A, HSPA1B, HSPA1L, HSPA2, HSPA4, HSPA5, HSPA6, HSPA8, IFI30, IFNG, KIR2DL1, KIR2DL2, KIR2DL3, KIR2DL4, KIR2DL5A, KIR2DS1, KIR2DS2, KIR2DS3, KIR2DS4, KIR2DS5, KIR3DL1, KIR3DL2, KIR3DL3, KLRC1, KLRC2, KLRC3, KLRC4, KLRD1, LGMN, NFYA, NFYB, NFYC, PDIA3, PSME1, PSME2, PSME3, RFX5, RFXANK, RFXAP, TAP1, TAP2, TAPBP, TNF
Column: Table2.XLSX-marker_genes-Unnamed_29
Caption: Click here for additional data file

Genes (136): ACTB, ACTG1, AIFM1, AKT1, AKT2, AKT3, APAF1, ATF4, ATM, BAD, BAK1, BAX, BBC3, BCL2, BCL2A1, BCL2L1, BCL2L11, BID, BIRC2, BIRC3, BIRC5, CAPN1, CAPN2, CASP10, CASP12, CASP2, CASP3, CASP6, CASP7, CASP8, CASP9, CFLAR, CHUK, CSF2RB, CTSB, CTSC, CTSD, CTSF, CTSH, CTSK, CTSL, CTSO, CTSS, CTSV, CTSW, CTSZ, CYCS, DAB2IP, DAXX, DDIT3, DFFA, DFFB, DIABLO, EIF2AK3, EIF2S1, ENDOG, ERN1, FADD, FAS, FASLG, FOS, GADD45A, GADD45B, GADD45G, GZMB, HRAS, HRK, HTRA2, IKBKB, IKBKG, IL3, IL3RA, ITPR1, ITPR2, ITPR3, JUN, KRAS, LMNA, LMNB1, LMNB2, MAP2K1, MAP2K2, MAP3K14, MAP3K5, MAPK1, MAPK10, MAPK3, MAPK8, MAPK9, MCL1, NFKB1, NFKBIA, NGF, NRAS, NTRK1, PARP1, PARP2, PARP3, PARP4, PDPK1, PIDD1, PIK3CA, PIK3CB, PIK3CD, PIK3R1, PIK3R2, PIK3R3, PMAIP1, PRF1, PTPN13, RAF1, RELA, RIPK1, SEPTIN4, SPTA1, SPTAN1, TNF, TNFRSF10A, TNFRSF10B, TNFRSF1A, TNFSF10, TP53, TP53AIP1, TRADD, TRAF1, TRAF2, TUBA1A, TUBA1B, TUBA1C, TUBA3C, TUBA3D, TUBA3E, TUBA4A, TUBA8, TUBAL3, XIAP
Column: Table2.XLSX-marker_genes-Unnamed_30
Caption: Click here for additional data file

Genes (162): AKT1, AKT2, AKT3, AOX1, BCL2, BCL2L1, CCND1, CCND2, CCND3, CDKN1A, CISH, CNTF, CNTFR, CREBBP, CRLF2, CSF2, CSF2RA, CSF2RB, CSF3, CSF3R, CSH1, CSH2, CTF1, EGF, EGFR, EP300, EPO, EPOR, FHL1, GFAP, GH1, GH2, GHR, GRB2, HRAS, IFNA1, IFNA10, IFNA13, IFNA14, IFNA16, IFNA17, IFNA2, IFNA21, IFNA4, IFNA5, IFNA6, IFNA7, IFNA8, IFNAR1, IFNAR2, IFNB1, IFNE, IFNG, IFNGR1, IFNGR2, IFNK, IFNL1, IFNL2, IFNL3, IFNLR1, IFNW1, IL10, IL10RA, IL10RB, IL11, IL11RA, IL12A, IL12B, IL12RB1, IL12RB2, IL13, IL13RA1, IL13RA2, IL15, IL15RA, IL17D, IL19, IL2, IL20, IL20RA, IL20RB, IL21, IL21R, IL22, IL22RA1, IL22RA2, IL23A, IL23R, IL24, IL27RA, IL2RA, IL2RB, IL2RG, IL3, IL3RA, IL4, IL4R, IL5, IL5RA, IL6, IL6R, IL6ST, IL7, IL7R, IL9, IL9R, IRF9, JAK1, JAK2, JAK3, LEP, LEPR, LIF, LIFR, MCL1, MPL, MTOR, MYC, OSM, OSMR, PDGFA, PDGFB, PDGFRA, PDGFRB, PIAS1, PIAS2, PIAS3, PIAS4, PIK3CA, PIK3CB, PIK3CD, PIK3R1, PIK3R2, PIK3R3, PIM1, PRL, PRLR, PTPN11, PTPN2, PTPN6, RAF1, SOCS1, SOCS2, SOCS3, SOCS4, SOCS5, SOCS6, SOCS7, SOS1, SOS2, STAM, STAM2, STAT1, STAT2, STAT3, STAT4, STAT5A, STAT5B, STAT6, THPO, TSLP, TYK2
Column: Table2.XLSX-marker_genes-Unnamed_31
Caption: Click here for additional data file

Paper: PMC8762338
